Gene lists read by software from the paper's tables and supplementary files (Rummagene). Names were converted to human gene symbols, whatever the organism studied; row order is not kept.

Genes (167): GYS2, B4GALNT1, ST8SIA2, FUT3, ALG2, XYLT2, POMGNT1, ALG10B, ST8SIA4, B3GNT3, CHPF, ALG9, POFUT4, B4GALT7, POMT1, GYG1, FUT7, B3GALT6, POGLUT1, GLT8D2, MGAT1, ST8SIA3, GBGT1, GALNT2, ST3GAL6, B4GALT5, STT3B, FUT8, B3GALT5, GCNT4, B4GALNT3, MGAT5B, GYG2, B4GALT4, ST6GALNAC5, ST6GAL1, ST6GALNAC2, GXYLT2, XXYLT1, B3GNT9, FUT2, ST6GALNAC4, ST3GAL5, A4GNT, B4GALT3, FUT5, EOGT, MGAT4B, B4GALNT4, PYGL, GALNT5, GALNT7, B4GALNT2, ST3GAL1, GALNT14, GALNT6, GALNT8, B3GALT1, STT3A, B3GAT2, POFUT2, EXTL2, MFNG, GLT8D1, ALG11, B4GALT6, ALG5, ST8SIA1, B3GAT1, GALNT3, GYS1, B4GALT1, B3GAT3, B3GNT5, RFNG, ST3GAL4, POFUT3, MGAT3, B3GALT2, B3GNT8, GCNT3, B4GALT2, ALG1, A4GALT, GALNTL6, CHPF2, CSGALNACT2, CHSY1, MGAT5, B3GNT7, GLT1D1, B3GNT6, GALNT16, EXTL3, PIGZ, GXYLT1, ALG14, MGAT4C, HAS2, ALG3, PIGA, FUT6, ALG13, DPM1, OGT, GCNT7, EXT1, PYGB, FUT4, ALG12, XYLT1, HAS3, GALNT10, ST6GALNAC1, ST3GAL3, ST6GALNAC6, B3GALNT1, UGGT2, GALNT13, GALNT11, UGCG, GCNT1, B3GALT4, GALNT9, GALNT1, ST8SIA5, FUT9, ALG10, COLGALT1, B3GALNT2, PYGM, PIGM, QTGAL, POGLUT3, ST8SIA6, EXTL1, QTMAN, GALNT4, MGAT4A, C1GALT1, COLGALT2, CSGALNACT1, CHSY3, ST3GAL2, PIGB, ALG1L2, ABO, PIGV, GCNT2, B3GNT2, MGAT2, ALG6, ALG8, B3GNT4, GALNT18, POGLUT2, POMGNT2, ST6GALNAC3, UGGT1, EXT2, LFNG, ST6GAL2, POFUT1, HAS1, GALNT15, GALNT12, POMT2
Column: aging-16-205455-s002.docx-0-FUT1

Paper: PMC10866440
